Paper: PMC12186326
Source: Rummagene, which extracts columns of genes from supplementary tables. Genes are given as human symbols even where the study used another organism, and not in the table's order.

Column: 13287_2025_Article_4442.nxml-Table_1-Gene
Genes (8): DDIT3, DGAT1, FASN, IL10, IL6, SCD, SOD1, UXT
